Source: Rummagene, which extracts columns of genes from supplementary tables. Genes are given as human symbols even where the study used another organism, and not in the table's order.

Genes (64): DRD1, TREH, CCDC127, PGS1, NUPR1, CLCA1, RGS2, ITPK1, TREM1, TRIM2, UBXN2A, DDN, N4BP2, VGF, PENK, CCL16, NCOA2, GPSM2, MASP1, MS4A8, MCHR1, CSF3R, INHBA, TIMP1, IL11, NMUR2, BDP1, MYBPH, PTGS2, CSNK1G3, CYP26B1, MSTO1, CSF3, TSPAN16, PAX1, MMP13, HPS5, TNIP3, PAX4, HSPB3, PPEF1, OLR1, SIT1, TNNT1, PSMG4, RND1, HTR2A, NAP1L2, TMEM201, CCDC184, SYT1, LIMD2, IL6, TNFSF14, DLGAP3, LDHB, SESN3, IL13, CAPN10, SPHKAP, PUSL1, LNPEP, MGMT, TET1
Column: 41598_2024_59741_MOESM2_ESM.xlsx-Table_S3-Unnamed_1

Genes (80): CSF3R, LCMT1, IL13, MCEMP1, NFE2, OLR1, TREM1, MCHR1, SAA1, MYBPH, MASP1, LNPEP, SIT1, SPHKAP, CCL16, TSPAN16, PUSL1, DLGAP3, NUPR1, CCDC127, CXCR1, LDHB, ERVV-1, RGS2, PAX1, PSMG4, GPSM2, SESN3, ADGRE2, CAPN10, NAP1L2, DRD1, OR52B2, MSTO1, TMEM201, INHBA, CSF3, TREH, CFL1, ITPK1, UBXN2A, VGF, CLCA1, MS4A8, TET1, PAX4, CCDC184, PENK, IL6, DDN, MMP13, N4BP2, C2CD4A, PGS1, BDP1, SYT1, NCOA2, CSNK1G3, LIMD2, RPL36A, IL11, NMUR2, CYP26B1, STAC, MGMT, RND1, PPEF1, TIMP1, APOBR, PTGS2, HSPB3, TNFSF14, TNNT1, TRIM2, OR4A47, TNIP3, COA1, GPR84, HTR2A, OR2A2
Column: 41598_2024_59741_MOESM2_ESM.xlsx-Table_S3-Unnamed_2

Genes (5): KRAS, BRAF, NF1, PTEN, NRAS
Column: 41598_2024_59741_MOESM2_ESM.xlsx-Table_S9-Supplementary_Table_9_Primer_sequences_for_cDNA_sequencing

Paper: PMC11035550
